Paper: PMC7201932 (part 2 of 2)
Gene lists read by software from the paper's tables and supplementary files (Rummagene). Names were converted to human gene symbols, whatever the organism studied; row order is not kept.

Column: JEM_20191499_DataS1.xlsx-cluster_2-ABAT
Genes (500): ABCA7, ACE, ACSM5, ACVR2A, ADAMDEC1, ADAMTS2, ADAMTS5, ADAMTS9, ADAR, ADCY4, ADD3, ADGRD1, ADGRF5, ADGRL2, AGRN, AHRR, ALPK2, AMOTL2, ANK1, ANK3, ANKEF1, ANKFN1, APCDD1, APELA, APOBEC3G, APOL1, APOL2, APOL6, ARHGAP31, ARSG, ATP1A3, B2M, BAMBI, BARX1, BATF2, BCO2, BEX1, BEX2, BMP4, BMP8B, BOC, BST2, C11orf87, C1orf198, C2, CADM1, CARD16, CARD6, CASP1, CAT, CCDC152, CCDC158, CCDC68, CCDC92, CCL2, CCL5, CD200, CD24, CD38, CD4, CD74, CDH15, CDH6, CEBPA, CEMIP2, CEP162, CES1, CFI, CHL1, CHN1, CHRNA9, CHST1, CHST6, CIMAP1B, CLDN23, CLEC3B, CMPK2, CMYA5, CNNM1, COL11A2, COL1A2, COL3A1, COL4A5, COLGALT2, COMP, COX7A1, CPN2, CPZ, CRACR2A, CREG1, CRISPLD1, CSF2RB, CSRP2, CTSB, CTSD, CTSO, CTXN1, CXCL16, CYB561, CYB561A3, CYP1B1, CYP26B1, CYP39A1, CYP7B1, DAAM2, DDX43, DDX60, DDX60L, DEPTOR, DGLUCY, DHRS2, DHX58, DIO2, DIPK1A, DKK1, DLX3, DLX4, DLX5, DLX6, DNAH2, DRC11, DSG2, DTX3L, DYSF, EBF3, EFHD1, EFNA5, EGFLAM, EIF2AK2, ELAPOR2, EML4, ENAH, ENPP2, ENPP4, ENPP5, ENTPD3, EPHA5, EPHX1, EPSTI1, EPYC, ESPNL, EXOSC7, EYA4, FAM174B, FAM20A, FAM43A, FAT3, FBN2, FGFR3, FLRT3, FOLR1, FOXC1, FRAS1, FRMPD4, FRY, FST, FUCA1, GABRA3, GALNT1, GALNT5, GALNT9, GATA2, GBP4, GDF6, GHR, GJA1, GLCCI1, GLDN, GMFG, GPR78, GRAMD2B, GRIK2, GUCY1B1, HAS1, HAS3, HCN2, HELZ2, HERC5, HERC6, HEY2, HFE, HIF1A, HLA-A, HLA-B, HLA-C, HLA-DMA, HLA-DPA1, HLA-DPB1, HLA-DRA, HLA-DRB1, HLA-DRB5, HLA-F, HLA-G, HOMER2, HOXA11, HOXA13, HOXC4, HSD17B6, IBSP, ID3, ID4, IFI27, IFI30, IFI35, IFI44, IFI44L, IFI6, IFIH1, IFIT1, IFIT2, IFIT3, IFITM1, IFITM10, IGF1, IGFBP6, IL3RA, IL7, IL7R, INHBE, INKA2, IRF7, IRF9, IRX5, ISG15, ITIH5, JAG1, JHY, JUP, KALRN, KANK1, KCNH1, KCNJ15, KCNK1, KCNK2, KCTD10, KCTD12, KIAA0040, KIAA1217, KIAA1671, KIF13B, KLF2, KLF8, KLHL3, KLRC1, KRT34, KYNU, LAIR1, LAMA3, LAP3, LBH, LCNL1, LDOC1, LFNG, LGALS3BP, LGALS9, LGMN, LHFPL6, LPL, LRATD2, LRIG3, LRP4, LRRC2, LRRC3, LRRC61, LUM, LY6E, LYPD6, LYPD6B, LZTS1, MAB21L1, MAB21L2, MAFB, MALL, MAMDC2, MAN2A1, MAOB, MARVELD2, MATCAP2, MCC, MCTP2, MDK, MEGF10, MGST1, MICOS10-NBL1, MIPEP, MLEC, MSI1, MSR1, MSX2, MX1, MX2, MXRA8, MYO1D, MYPN, MYZAP, NALCN, NALF1, NBEA, NBL1, NDFIP2, NDN, NDNF, NDRG4, NFIB, NHERF2, NLRC5, NOTUM, NPEPL1, NRG1, NTN4, NTRK2, NTRK3, OAS1, OAS2, OAS3, OASL, OGN, OLFM2, OLFML1, OSR2, P2RX6, P2RY6, P3H3, PALMD, PAPPA, PAPPA2, PARP10, PARP12, PARP14, PARP9, PARVG, PAX9, PCDH10, PCDH7, PCDHB2, PDE11A, PDE1C, PDE5A, PEG10, PEG3, PENK, PERP, PIEZO2, PIK3IP1, PIK3R3, PITPNM3, PLA2G5, PLAAT4, PLEKHA5, PLPPR4, PLSCR1, PLXNA4, PON2, PON3, PPIC, PPP4R4, PREX1, PRKAR2B, PRKG2, PRTG, PRXL2A, PSEN2, PSG1, PSG2, PSMB8, PSMB9, PSME2, PTCHD4, PTPRB, PTPRK, RAB27B, RAB7B, RAC2, RASIP1, RCAN2, REC8, RENBP, RETSAT, RFLNA, RIGI, RIMS3, ROS1, RPTN, RSAD2, RSPO3, RTP4, SACK1H, SALL1, SAMD5, SAMD9, SARAF, SCN1A, SCN2A, SDR42E1, SECTM1, SEL1L3, SELENOP, SEMA3B, SEMA4D, SEMA6D, SERPINA9, SERPINB9, SERPINI1, SESN3, SEZ6L2, SGCA, SGCE, SHFL, SHISA5, SHISA9, SHISAL1, SHOX, SHROOM2, SHTN1, SIPA1L2, SKAP2, SLC12A7, SLC15A3, SLC22A23, SLC25A27, SLC37A1, SLC44A3, SLC49A3, SLC68A1, SMAD6, SMO, SNCAIP, SOCS2, SOCS3, SORBS2, SP7, SPATA13, SPINK13, SPON1, ST6GALNAC2, STAT1, STAT2, STAT4, STEAP3, STK32A, STK32C, STON2, STXBP2, SYCE1, SYNDIG1, SYNGR2, SYNPO2, SYT15, TAC1, TAFA5, TAP1, TBC1D4, TBX15, TBX18, TCN2, TDRD9, TEAD2, TFRC, TGFBR1, THBS4, THNSL2, THRB, TLR3, TM4SF20, TMEM100, TMEM108, TMEM229B, TMEM35A, TMEM37, TMEM59L, TMTC2, TMX4, TNFRSF19, TNFRSF21, TNFSF13B, TRIM21, TRIM22, TRIM25, TRIM69, TRPV2, TSHZ1, TSPAN7, TXNIP, TYMP, UBE2L6, UBE2QL1, UNC5C, UNG, USP18, VAV3, WDR27, XAF1, ZDHHC15, ZFHX2, ZNF391, ZNF423, ZNF664, ZNF704, ZNF804A, ZNFX1

Column: JEM_20191499_DataS1.xlsx-cluster_3-ABCA13
Genes (240): ABHD8, ACKR3, ADAMTS1, ADPRHL1, ADSS1, AK4, ANGPTL2, ANGPTL4, APBB1IP, APOL4, ARHGAP28, ARHGEF19, ARHGEF37, ARHGEF4, ARL4C, ATF3, ATP2A3, B4GALT1, BCAM, BEND5, BICC1, BMP2, BNIP3, BTG1, C1QTNF1, C5orf46, CACNA1G, CCL28, CD68, CDK18, CDK5RAP2, CEBPB, CEBPD, CELF2, CERS6, CFB, CHI3L2, CHRDL2, CKB, CLEC2B, CPE, CRLF1, CRLF2, CUL4B, CXCL1, CXCL2, CXCL3, CXCL5, CXCL6, CXCL8, CYGB, DDIT3, DIPK2A, DKK3, DPYSL4, DTNA, DUSP1, DUSP10, DUSP4, DUSP8, EEA1, EGFL6, EGLN3, EGR2, ELL, F3, FAM110B, FAM117B, FAM171A2, FAM20C, FBXO16, FBXO32, FEM1C, FGF11, FGFBP2, FMNL1, FZD1, GALM, GALNT18, GAS1, GNA14, GPR146, GPT2, GREM1, GYG2, H1-10, H1-2, H2BC5, HCK, HEPH, HEY1, HK2, HOXA5, HS6ST1, HSD11B1, HSPA2, HSPB7, HTR2A, ID2, IFRD1, IGF1R, IGFBP1, IGFBP4, INHBB, INSR, ISM1, ITGA8, JAM2, KCNE4, KCNK3, KCTD16, KDM6B, KLRC3, KREMEN1, KRT81, KRT86, LAMB3, LBP, LRP5, LRRC75B, MAF, MEPE, MFSD2A, MID1, MITF, MMP13, MN1, MSC, MXI1, NAMPT, NATD1, NDRG1, NFKBIL1, NFKBIZ, NIM1K, NKD2, NOG, NPC2, NR4A1, NRN1, NRXN2, NSUN7, NTN1, OSER1, P2RX7, PALM, PAM, PCK2, PDE4B, PDK3, PDK4, PDLIM1, PDZD4, PDZRN3, PFKFB4, PGF, PID1, PIGA, PLIN2, PLOD2, PLPP3, PNMA2, PPARGC1A, PPFIA4, PPL, PTGDS, PTGES, PTGS2, PXDC1, RAB11FIP1, RAB20, RAB33A, RAB3A, RARRES2, RCAN1, RERE, RGS18, RIPK4, RIPOR2, RLF, RNF208, RORA, RRAD, RRAGD, RYBP, S1PR1, SASH1, SEC14L1, SERPINA5, SH3BGR, SHF, SIRPA, SLC16A3, SLC16A6, SLC27A1, SLC29A4, SLC2A14, SLC2A5, SLC38A1, SLC38A3, SLC39A8, SLC40A1, SLC5A3, SMOX, SMYD3, SNTB1, SOD2, SOX4, SPAG4, SRRM3, STC1, STON1, STON1-GTF2A1L, STXBP6, SYT12, TANK, TBC1D8, TBXA2R, TF, THEMIS2, TLR2, TMEM240, TNFAIP6, TNXB, TRPA1, TSC22D3, TWIST1, UGCG, VPS37D, VWA1, WDR86, WNT5A, XYLT1, ZC3H12A, ZCCHC2, ZEB2, ZFP36L1, ZNF395, ZNF503, ZNF667

Column: JEM_20191499_DataS1.xlsx-cluster_4-AC004922_1
Genes (211): ACTA2, ACTN1, ACTN4, ADAM12, ADAM19, ADAM23, ADAMTS12, ADAMTSL1, ADAMTSL3, ADCY7, ADGRG6, AEBP1, AKAP19, AMD1, AMPH, ANKH, ANO1, APBA1, APP, ARHGEF40, ARPC1B, ARSB, ATF5, BAALC, BMAL2, C12orf57, C1QTNF3, CABLES1, CAP2, CCDC80, CCKAR, CCN2, CD320, CDH11, CDKN2B, CHI3L1, CHPF, CKAP4, CMKLR1, CNTNAP3, CNTNAP3B, COL16A1, COL8A2, COLEC12, COPB2, COTL1, CPNE2, CRIP2, CSMD2, CSPG4, CTHRC1, DMD, DNM1, DRP2, EDEM3, EEF1B2, EHBP1L1, EIF3L, EN1, ENPP1, EPB41L2, EPHB2, ERG, ERLIN1, ESM1, F2RL1, F2RL2, FABP3, FABP5, FBLN5, FGF5, FJX1, FKBP11, FKBP9, FOCAD, FOXS1, FRMD5, FXYD5, GALNT10, GAREM2, GASK1B, GFOD1, GLIS2, GPR39, GTF3C6, HAPLN1, HHIP, HIC1, HMGA1, HMGCS1, HOXB2, HOXB4, HOXB6, HOXB7, HOXC8, HOXC9, HOXD8, HSD17B14, HSPH1, IL17RD, IL4I1, IMPDH2, IQGAP2, ITGA4, ITGB3, JCAD, KCNQ5, KCNS3, KCTD15, KIAA1549L, KRT14, KRT18, KRT19, KRT8, LAMC2, LHFPL2, LIMK1, LPXN, LRRC15, LTBP2, LYPD1, MACIR, MAPK11, MFAP2, MICAL2, MOK, MSMO1, MSN, NHSL2, NT5DC2, NUCLEOLIN, OAF, P3H2, PAK3, PARVB, PCDH19, PDLIM3, PICALM, PITX2, PLK2, PLPP4, PODXL, POSTN, PPDPF, PPIB, PRDM16, PRKAR1B, PROCR, PRRX1, PRSS12, PTGFRN, PTGIR, PTPRE, RARB, RECQL, RFLNB, RFX8, RGS4, RPL41, S100A4, SAMD3, SCARA3, SCFD2, SCUBE3, SDC1, SERAC1, SERINC2, SERPINB7, SERTAD4, SFRP4, SGCD, SLC14A1, SLC20A1, SLC2A4RG, SLC7A14, SLC8A1, SMURF2, SNX22, SORCS2, SPEG, SPHK1, SRM, SSR3, STAB1, STEAP1B, STING1, STMN3, SULF1, TEK, TENM4, TES, TGFB1I1, THBS3, THSD1, TINAGL1, TMEM131L, TMEM132B, TMEM200A, TNFRSF10D, TNFRSF6B, TRH, TUBA1B, TUBA1C, TUBB3, TUBB6, TXNDC5, USP5, WNT2, WSB2, ZFPM2, ZNF185

Column: JEM_20191499_DataS1.xlsx-cluster_5-AC005726_5
Genes (209): ABTB3, ADAMTS10, AJM1, ALDOC, ANKRD37, ANKZF1, AREG, ARK2C, ARRDC3, ASIC1, ATG9B, ATP6V1C2, BASP1, BDKRB2, BHLHE40, BHLHE41, BLVRB, BMP3, C11orf96, C2orf72, C4A, C4B, CA2, CA9, CAPN5, CCN5, CCNI, CD81, CDON, CERS1, CGNL1, CHRDL1, CLDN14, CLK1, CLMP, CLU, CNTNAP1, COXFA4L2, CPNE5, CPXM2, CRIP1, CSRNP1, CTNNBIP1, CTSK, CUBN, DCHS1, DDX41, DENND2A, DEPP1, DHRS13, DLG4, ECM1, EEF1AKMT3, EFEMP1, EFEMP2, EFNA3, EMP2, ENO2, EPHA3, EPOR, ERRFI1, ETS1, FAM131C, FAM13A, FAM219A, FBLN7, FGFR2, FLCN, FOXQ1, FRMD4A, GAPDH, GDF15, GFPT2, GLRX, GPC6, GPRASP1, GPRC5A, GRPEL1, HCFC1R1, HILPDA, HIVEP2, HNF1A, HOXA4, ICAM1, ICAM5, IER3, IGFBP3, IGFBP5, IL32, INSIG1, IRF6, ISLR, ISM2, ITGA7, ITGB8, JMJD6, JUN, KLHL36, LAMA4, LIMD2, LPCAT1, LRRC32, LTBP4, LYN, MAFF, MAML3, MANBA, MEF2C, MELTF, MIMS1, MMP1, MMP17, MNMIP1, MOXD1, MRGBP, MRPS6, MTFP1, MYDGF, MYOZ3, N4BP3, NACAD, NDP, NEDD4L, NFKB2, NMB, NOS3, NR1D1, NTF3, OGFRL1, ORAI3, P4HA2, P4HB, PCOLCE, PCOLCE2, PDE4C, PDIA4, PDIA5, PDIA6, PDPN, PHF3, PIANP, PIM1, PIM2, PIM3, PLD4, PLOD1, PLPP2, POLD4, PPAN, PPAN-P2RY11, PPP1R13L, PPP1R15A, PPP1R3B, PRDM1, PRSS53, PRTN3, PTPRH, PTPRN, PTPRU, RALGDS, RASGEF1A, RBPMS, RCOR2, REEP2, RELB, RFX2, RGS16, RNF144A, RNF24, SAP30, SCD, SCN1B, SDC4, SEMA4B, SERTAD2, SH3BP5, SIK1, SLC25A23, SLC2A1, SLC2A3, SLC38A5, SLC6A6, SLC8A2, SMAD9, SMIM3, SOST, SOX8, SPNS2, SRFBP1, SRPX, SSPN, ST8SIA4, STEAP2, SUSD6, SYNGR1, TAMALIN, TMEM130, TMEM158, TUBA4A, UAP1L1, UBC, UPP1, VCAN, VEGFA, VIM, VLDLR, WBP2, WWC1, ZNF385D

Column: JEM_20191499_DataS1.xlsx-cluster_6-A2M-AS1
Genes (132): A4GALT, ACKR1, ADAMTS7, ADARB1, ADH1B, ALCAM, ALOX15B, ALPL, ANGPTL7, ANPEP, APOD, ARHGEF28, ASPN, ASS1, C1R, CADM3, CAPS, CCDC3, CDKN1C, CDKN2C, CILP2, CLIC6, CLTCL1, COL21A1, COL7A1, CORIN, CORO6, CRYAB, CRYBG1, CSF1, CX3CL1, DAPK1, DAPK2, DAW1, DPT, ECRG4, EEPD1, EFNA1, EHF, ELL2, EPHB6, EVA1C, FBLN1, FGF18, FKBP5, FOXN3, FRMD4B, GAS6, GDF7, GGT5, GPM6B, H2BC12, HR, HTRA1, IMPA2, IRAG1, IRS2, ITGA10, ITGB2, ITGB4, KCNIP3, KLHL34, LAMA2, LEP, LIMCH1, LIMS2, LMOD1, MATN3, MCU, METRN, MGLL, MMP28, MMP7, MRGPRF, MT1E, MYL3, MYO10, NAV2, NEGR1, NID1, NPY2R, NR2F1, OLFML2A, OMD, PCSK2, PDE1A, PDGFRL, PER1, PF4V1, PGGHG, PINK1, PLEKHA6, PLXNA2, PRLR, PROSER2, PRUNE2, PTH1R, PTK2B, RABGAP1, RGMA, ROR2, RPS6KA2, S1PR3, SAA1, SAA2, SAA2-SAA4, SAMHD1, SCG2, SERPINA3, SERPINF1, SLC38A4, SLC7A2, SLC8B1, SLX9, SMIM43, SMOC2, SPINT2, STEAP4, SUSD2, TENT5B, TFPI, TGFBR2, TJP2, TLDC2, TMEM178A, TNNT3, TRAF1, TRNP1, TXNRD1, VGLL3, VSIR, ZFHX4

Column: JEM_20191499_DataS1.xlsx-cluster_7-A2M
Genes (306): ABTB1, ACAN, ACTC1, ACVRL1, ADAM33, ADAMTS4, ADAMTSL4, ADGRA2, ADIRF, ADM, ADPRM, AFAP1L1, AGMO, ALDH1A1, ALDH1B1, ALDH2, APLP2, ARHGAP23, ARHGAP26, ARHGAP29, ARRB1, ARSJ, ASAP1, ATG10, AUTS2, B3GALT2, BCAR3, BCL7A, BNC1, BST1, C1QTNF5, CAMK2B, CAPG, CARHSP1, CCN4, CCN6, CDC42EP5, CDCA2, CDH4, CHSY3, CLIC3, CLMB, CNN1, COMMD6, CPAMD8, CRTAP, DACT3, DENND2B, DHRS3, DUSP15, DUSP23, EEF1A1, EEF1G, EEF2, EIF3F, ELOVL5, EMX2, ENPEP, EVA1B, F2R, F2RL3, FADS1, FADS2, FAM180A, FAM43B, FBL, FGD6, FGL2, FHL1, FIBIN, FLT1, FMNL2, FOSL1, FRRS1L, FTL, GAB2, GADD45A, GCLC, GDPD5, GPC4, GPX3, GRIN2D, GULP1, GYPC, HAPLN3, HCLS1, HIF3A, HOXB3, HOXB5, HOXC10, HOXC6, HSPB6, HYAL1, IER2, IGF2BP3, IL11RA, IL17D, IMPDH1, INPP4B, IRAK2, ITGA5, ITGA9, ITGB5, KCNJ2, KLF5, KLHL29, LAMA1, LAMC1, LGALS1, LIAS, LPAR1, LRRC75A, LSAMP, LTBP3, MAP3K5, MAP4K4, MASP1, MBOAT2, MCAM, MECOM, MEIS1, MEOX2, MET, MFAP5, MFGE8, MFRP, MIA, MICAL1, MKX, MME, MRPS2, MSLN, MT2A, MTURN, MYADM, NANS, NCALD, NETO2, NFIA, NHERF1, NHSL1, NID2, NKX6-1, NLGN1, NMNAT2, NOP53, NPM1, NYAP1, OSBPL1A, OXCT2, PABPC1, PABPC4, PAG1, PAPSS2, PAQR8, PBX1, PCSK7, PDE3A, PDLIM5, PEAR1, PKDCC, PKN1, PKN3, PLAC9, PLB1, PLCB1, PLCD3, PLEKHG3, PRELP, PTGIS, PXDN, RAB13, RAB3D, RAC3, RACK1, RBP4, RGS10, RIMS1, RNASE4, RPL10, RPL10A, RPL11, RPL12, RPL13, RPL13A, RPL14, RPL15, RPL17, RPL17-C18orf32, RPL18, RPL18A, RPL19, RPL21, RPL22L1, RPL23, RPL23A, RPL24, RPL26, RPL27, RPL27A, RPL28, RPL29, RPL3, RPL30, RPL31, RPL32, RPL34, RPL35, RPL35A, RPL36, RPL36A, RPL36A-HNRNPH2, RPL37, RPL37A, RPL38, RPL4, RPL5, RPL6, RPL7, RPL7A, RPL8, RPL9, RPLP0, RPLP1, RPLP2, RPS10, RPS10-NUDT3, RPS11, RPS12, RPS13, RPS14, RPS15, RPS15A, RPS16, RPS17, RPS18, RPS19, RPS2, RPS20, RPS21, RPS23, RPS24, RPS25, RPS26, RPS27, RPS27A, RPS28, RPS29, RPS3, RPS3A, RPS4X, RPS4Y1, RPS5, RPS6, RPS7, RPS8, RPS9, RPSA, RPSA2, RRAS, SCN3A, SCRN1, SCUBE1, SEMA3F, SEMA4G, SHOX2, SLC17A9, SLC25A6, SLC43A3, SLFN11, SLFN13, SMS, SOBP, SPCS3, SPRY4, SPTBN2, STAMBPL1, STARD8, SYNE2, TACSTD2, TAGLN, TBX3, TCF21, TET1, THSD4, TKT, TLCD2, TLE2, TLN2, TMEM200B, TMEM204, TNFRSF10C, TOR4A, TOX2, TPD52L1, TPM2, TPT1, TRIM47, TRIM7, TSPYL2, VXN, WDFY1, XG, YPEL3, ZEB1, ZNF853

Column: JEM_20191499_DataS1.xlsx-cluster_8-AC004832_3
Genes (130): ADGRL4, ADORA1, ADRA1D, AHNAK2, AMOT, ANTXR1, APCDD1L, ATG14, BAIAP2, BDKRB1, BGN, CALCOCO1, CCL26, CCL7, CCSAP, CD44, CDCP1, CEMIP, CIC, CMIP, CNIH3, COL12A1, COL6A2, CORO2A, CORO2B, CPT1C, CRABP2, DLG3, DOK5, DPYSL3, EIF4EBP1, EPHA2, EPHA4, FAM162B, FHL2, FHOD3, FILIP1L, FKBP10, FLNC, FLRT2, FMN2, FZD8, GARRE1, GAS7, GATA6, GCNA, GDF5, GPR68, GPRC5B, HBEGF, HOXD9, ICOSLG, IGDCC4, INHBA, INSYN2B, KCNAB1, KCNG1, KCNK15, KLF11, KRT16, KRT7, LAMB1, LIMS1, LOX, LOXL2, LOXL3, LOXL4, LTBP1, MAP3K7CL, MARCKSL1, MED15, MEIS2, MESD, MORC3, MSANTD3, MSANTD3-TMEFF1, MTCL1, NAV1, NCKAP5, NFATC1, NGLY1, NHSL3, NRXN3, NUAK1, OSGIN2, PAICS, PAMR1, PDZD2, PHLDA1, PKP1, PLAT, PLAU, PLEKHO1, PMAIP1, POU2F2, PRKCSH, RARRES1, RASSF7, RELA, RIMS4, RNF169, SALL4, SDC2, SEMA5A, SERPINA1, SERPINE1, SIAH2, SLC29A1, SLCO2A1, SLIT3, SMAD3, SOX9, SPOCK1, SULF2, TENM3, TGM2, THBD, TIMP3, TIPARP, TNC, TNFRSF11B, TNS1, UFSP2, UHRF2, ULBP1, USP37, VIL1, WNT7B, WWP2, WWTR1

Column: JEM_20191499_DataS1.xlsx-cluster_9-AC110597_3
Genes (105): ALDH3A2, ANGPT4, ANGPTL1, AOX1, ATOH8, ATP1B1, B4GALT5, BANK1, BMP6, BTN3A1, BTN3A2, C12orf60, C1RL, C5AR1, C5AR2, CD177, CD302, CD99, CFD, CHST2, CMTM8, CNTNAP4, COBLL1, COL11A1, COL9A2, COL9A3, CPM, CPNE7, CTSC, CYP1A1, DCLK1, DCN, DMPK, DNAJC22, DSEL, ECM2, EFNB2, ENTPD1, FAT4, FBLN2, FHDC1, FMOD, FRZB, FZD5, H2AC6, HTR7, ID1, IGF2, IGFBP2, INS-IGF2, INSC, ITPRID2, JAK3, JPH2, KCNJ8, LEPR, LSP1, MAP1LC3A, MFSD6, MGP, MT1X, MYO1F, NIPAL2, NPR3, NPTXR, OLFML3, PARM1, PCDH9, PCSK5, PDGFD, PF4, PLPPR3, PPP1R14A, PTX3, RAMP1, RASL11B, RTN4RL1, SCARA5, SCARF2, SERPING1, SFRP1, SIX2, SLPI, SMCO4, SMOC1, SOD3, SORBS1, SORT1, SOX18, ST6GAL1, STS, SYN2, SYT8, TCTN3, TFPI2, TIMP4, TMEM150C, TMT1A, TP53I11, TSPAN15, TSPAN18, TSPOAP1, VEPH1, VIT, ZC3H12D

Column: JEM_20191499_DataS1.xlsx-cluster_10-AC008742_1
Genes (26): COL1A1, COL4A1, COL5A3, CTPS1, DSP, ELN, EML1, FAM13B, GBP1, GNGT1, GPAM, GPAT2, HEG1, LIMA1, NAP1L3, PSAT1, REEP1, SAMD9L, SLC7A11, SMYD2, SYTL2, TRIM14, TST, TTLL7, WARS1, ZNF714

Column: JEM_20191499_TableS4.docx-0-
Caption: signature was found to have high- to medium-fold increase in affected cells of Melo-11 (**Table S4**)  lists up-regulation of interferon-inducible signature genes (21 genes) in affected cells of melorheostosis (Melo-11, SMAD3, p.S264Y)  Click here for additional data file
Genes (21): EPSTI1, HERC5, IFI27, IFI44, IFI44L, IFI6, IFIT1, IFIT3, ISG15, LAMP3, LY6E, MX1, OAS1, OAS2, OAS3, PLSCR1, RSAD2, RTP4, SIGLEC1, SPATS2L, USP18
